Paper: PMC4052153
Gene lists read by software from the paper's tables and supplementary files (Rummagene). Names were converted to human gene symbols, whatever the organism studied; row order is not kept.

Column: BMRI2014-239462.pdf-8-Gene
Genes (41): NUP214, SNCA, GRK5, TBP, PSMD4, BCL2, RHO, GPI, GLA, TCIRG1, SNRPE, NXF1, UBC, EGFR, POLR2A, SRC, GYS1, RPL11, DKC1, CTNNB1, ESR1, EIF4E, AKT1, YBX1, PGK1, ATP6V1B1, LCK, RANBP2, EP300, GRB2, RAC1, MDM2, GAPDH, BARD1, BRCA1, RAN, SF3A2, TP53, ATP5F1B, STAT3, TPI1

Column: BMRI2014-239462.pdf-9-Gene
Genes (28): MAPK8, CD2BP2, CBL, CDC25C, HDAC1, TBP, YBX1, MYC, CFTR, ERBB2, HIF1A, PRKN, BRCA1, PXN, NHERF1, GCG, SHC1, LCK, PLK1, SMAD2, MAPK1, PDGFRB, PSEN1, CDC42, GSK3B, CD2, FYN, SP1
